Gene lists read by software from the paper's tables and supplementary files (Rummagene). Names were converted to human gene symbols, whatever the organism studied; row order is not kept.

Genes (49): CDKN1C, NT5E, ATF3, KAT2B, PIK3R1, HDC, IL6, MDM2, BIRC3, PTEN, TGFBR1, SELP, TNFAIP3, IRF7, RSAD2, NFKBIA, LY6H, IFI16, RPS6KB1, DUSP5, HLA-DRA, IRF1, CASP1, B2M, CD14, ROCK1, RAD50, BNIP3L, TLR4, EGR1, PARP9, IFIH1, CCL21, RELB, CXCL1, STC1, GBP2, CXCL2, DUSP2, PALMD, VCAM1, ICAM1, DUSP1, RICTOR, HIF1A, TNFRSF11A, TNFSF18, HLA-DRB1, ITGA1
Column: EMMM-15-e18028-s001.xlsx-Sheet1-Human
Caption: signature derived from the nanostring analysis contained genes conserved between mouse and human (Table **EV1**)  Table EV1  Click here for additional data file

Paper: PMC10701618
